Source: Rummagene, which extracts columns of genes from supplementary tables. Genes are given as human symbols even where the study used another organism, and not in the table's order.

Genes (15): EGF, PRKACB, SETD9, C3, WSB2, TMEM44, NPTX1, GREM1, FOXH1, IGF2, CDKN1B, INSR, REEP1, PAX5, PAH
Column: 13048_2025_1619_MOESM2_ESM.csv--Ortholog_of_target_gene

Genes (93): RHBDL2, FIGN, TMEM220, SAR1B, CREB3L3, GCA, UNC119, ITGB5, BAIAP2L2, RAB43, ARHGEF1, NFIC, MYH3, EEFSEC, TFRC, ACSL5, ZSWIM3, TOMM40, P2RY1, TCEAL4, PSRC1, PCDH9, PPP1R9A, MAP10, TBX5, BOD1L1, PIK3CA, EFNA3, SDS, GRM4, FFAR4, ATXN2L, BAK1, MGAT5B, AASS, COL9A3, SBK1, GPATCH1, SMAD6, NCOR2, KRABD2, SF3A2, SPEN, CNNM1, HMGB2, IL15RA, LAMP3, NAV1, ZNF74, MAPT, GABRA5, C1orf115, ARHGAP29, MUC3A, FOXO4, MT1A, STIM1, NBPF10, ANK1, IL17C, WDR91, ANKRD54, LHX6, LCP2, PER1, ABLIM3, RAB13, WNT2B, GP1BA, TNFRSF1B, SPTY2D1, KIF1A, MAU2, CEP135, CYB561, NBPF11, KEAP1, TAF6, RAVER1, FBXW8, ZNF275, CYP2S1, GPD1, MT1G, GNB3, DNASE2, KCNJ4, GRAP2, PKP2, ZSCAN16, DMTN, CTC1, PLD1
Column: 13048_2025_1619_MOESM3_ESM.csv--Ortholog_of_target_gene

Genes (564): NSD3, CACNA1I, GABRA5, MED7, USP40, TRAIP, NOX5, RIOX1, FFAR4, MAPT, PKP2, CDC42, RASSF5, BBS12, PIK3CA, MT2A, SULF2, KRABD2, PRAME, CNNM1, GRM4, RNF126, SLC10A4, SLC25A22, CYB561, UNC13D, GALR1, C19orf12, TUBA1A, ATN1, CCNP, GOLGA2, MAP10, CEP135, XCR1, PLD1, TEX19, SHROOM1, BDP1, CASTOR1, TOP1, PRPF31, ATP6V1A, TRUB2, NBPF10, PSRC1, RTL8A, HNRNPA0, THEM4, POLR1G, ZNF620, GARRE1, TMEM150A, IKZF5, SNRNP70, NR1H2, ZSCAN16, LGALS1, ZC3H18, SLC16A8, RNF185, REEP1, USB1, PDCD5, STAT4, LRRC14, MLST8, KCNS3, PARD6A, CMC1, WSB2, NOMO2, NPDC1, SBK1, PER1, IRS2, CGREF1, EIF4E1B, MT1H, TFAP4, ACD, PRDX4, CDKN1B, AMY2B, R3HDM4, PRPF38B, LITAF, ROBO4, BRD3, EGR1, CD200R1L, SMAD6, FBXL6, TSACC, DNASE2, SYDE2, OOSP3, MGAM2, EGFL7, NBPF11, TFRC, SF3A2, LTBP4, AP5S1, ZDHHC24, FA2H, VAMP2, KCNN4, DOCK11, WRAP73, C2orf81, ADPRS, DGCR6, CLEC11A, ZNF717, SLC27A2, DIS3L2, LAMP3, BLNK, POLR1H, SEL1L, ZNF736, RHBDL2, ZNF462, MED31, EGF, FLT3, DAPK3, SYNC, DMXL2, C8orf48, ZNF480, NAPRT, POSTN, AFF4, TICAM1, DMTN, RGS19, P2RY1, GRB7, KCTD13, MUC3A, GP1BA, SLC1A6, ODAD4, TMEM43, PCED1A, DTX2, BAIAP2L2, EEPD1, PLEKHA8, NR1D2, CNOT3, ATXN2L, RAB20, SPTY2D1, LDHB, PDCD11, BCAT2, EAF2, STIM1, TNNI3, VEPH1, CREB3L3, SPOPL, EVC2, PRELID3B, SNRPG, C2orf68, KDELR1, MAP1S, MGAT5B, CHD6, SURF6, C1orf115, ZNF254, PPARD, BICD1, PABPN1L, USP12, TRIM35, FBXO3, SEC22B, BAK1, ZER1, NSD1, FAM216A, SPEN, CLEC3A, FBXL12, NFIC, ZNF773, GRK7, TMEM109, MAGEB1, EMILIN2, SPCS3, ZNF428, FUS, ATP5IF1, AGPAT2, ZFP36, RNF144B, TGFBR1, TBC1D8, PLPPR1, APH1A, TSPAN19, TMEM150B, QTRT1, TNPO3, POP1, PSMB4, EIF3C, SYPL2, SEM1, GUCY1A1, P2RX1, SMCO1, FBXO6, PCNT, NPTX2, CD38, KIAA0586, COL9A3, LHX6, NYX, ZNF333, PPDPF, ZNF883, IGF2, FDXR, RAB23, CTPS1, BUD13, PAX5, TAB1, CYB5R3, DCPH1, LRRC2, BKGD, CGNL1, SLC44A3, DPYSL3, SLC71A2, MT1E, NPTX1, PIM1, PLCH1, GREM1, SHOC2, TOR2A, ACYP2, AKR1C4, HSPB9, PSTK, RAB43, CD163L1, IFT27, WBP2, PHF10, THEM6, TTC12, TUBB8, SGCE, ITGB5, CTU2, BPNT2, KMT2E, UBP1, UPF3B, RUSC1, SMG6, CDH26, MZT1, CYP2S1, TOMM40, COMMD3, AP4M1, NCOR2, ARHGAP45, TADA3, OR51B6, GPD1, SETD9, TUBB4B, KRT19, ZNF341, TRPT1, PPP1CB, DTYMK, E2F8, PPARGC1A, COX7B, TMSB4X, RCC1, SKOR1, SLC39A3, TMEM232, ENPP5, ZNF283, KCNJ4, ENHO, MAU2, NFIL3, KLHL17, WNT2B, SAMD1, GRIPAP1, LYSMD1, EEFSEC, FIGN, TLR2, TSPAN9, PRICKLE1, SLC66A1, MT1A, AASS, IFT80, SDS, PRRC2C, SPANXN3, LMCD1, LCP2, DES, SPNS2, RRS1, WASHC2A, TMEM220, TRPV4, MCOLN1, SPPL2B, GPRC5C, TEX15, MOS, HDHD5, EHMT1, NDUFA5, C3, TP53INP1, OR8G1, TRAPPC2B, PPP1R15A, CYP19A1, CENPV, TMEM44, SERPINB5, PRKCG, YTHDF1, HAL, ERMARD, KCNG2, PRR7, ZNF74, KEAP1, PAH, XRCC2, EXD3, SET, AKAP8L, PPP2CB, BCL2L10, EIF2D, FOXH1, SPESP1, SDSL, HAP1, ANKRD54, INSR, PRPF39, TIGD6, IL17C, RPS6KB2, TUBB3, SGTB, MT1G, PEF1, TEAD3, GPATCH1, TBX5, ALOXE3, FBXW8, XKRX, GSTM3, OAS3, TUBB8B, BIN3, FAM241B, RLN2, MYH3, GNB3, RPS17, UBE2U, PSPH, SESN3, ACCSL, NRF1, H4C8, THTPA, BRD4, SPATA16, HMG20B, APEX2, MUS81, PCDH9, ZC3H10, SBK3, EID2, NAV1, UTRN, RADIL, MPV17L2, LSM5, ITGB4, UST, EFNA3, NWD2, PUSL1, KLHDC3, CTC1, PRR32, ALG3, COG4, OR3A1, KCNB1, LRBA, TICAM2, ZNF236, BATF2, HIPK1, GRAP2, ZNF875, LXN, ACSL5, TMEM187, HEATR4, ANK1, ARF6, DECR2, TCEAL4, PHF3, SLC2A14, RAB11B, LYPD3, TMEM170A, RESF1, ABLIM3, BAIAP2, TWNK, PAXIP1, TXNRD2, RAB13, FADS2, CELA2A, MTMR8, MOSPD3, SEMA4G, PPP1R9A, CHMP1A, RNF11, SLC66A3, CCNH, HMGN5, DCUN1D1, ARHGAP29, CORT, EZHIP, ATP6V0A4, ZC3H3, ZC3H13, PYCR2, TNFRSF1B, TRIM34, SRF, IQGAP3, EDEM1, GCA, PLPP2, RNF139, RAD23A, REL, PPM1A, SLC38A7, TNRC6A, MPG, RASSF7, WDR91, ZDHHC12, KIF1A, TST, SRP14, ADAMTS19, TTC24, UQCRHL, SCAMP2, CRIPTO3, RPL39L, F2, UTS2B, CUL3, LRRC27, RASSF3, ZNF275, C3orf52, KHK, CCDC137, SPDYE2B, CCAR2, PRKACB, WDR38, HSD17B11, ZNF34, CALHM6, FCHO1, ARHGEF1, THAP8, DCAF11, HMGB2, PRDM10, ANXA5, KDM5C, GPHRA, PROSER3, RAVER1, SMARCC2, TMEM255B, ZSWIM3, FAM187A, ZNF79, BTNL8, CLDN18, KDM5A, BCKDK, TARS2, MTIF2, CLN3, CMIP, CPA1, SLC6A11, SAR1B, SCARB1, TAF6, WASHC2C, IL15RA, FAM184B, IGFBP6, PRKCD, SIMC1, PPFIBP1, KCMF1, BOD1L1, CELA1, ZNF629, PCTP, KIFC2, FOXO4, NDUFA12, RAB19, C6orf62, DNAJB12, DNMT1, SP2, UNC119, BCO1
Column: 13048_2025_1619_MOESM4_ESM.csv--Unnamed_0

Paper: PMC11837631
